Source: Rummagene, which extracts columns of genes from supplementary tables. Genes are given as human symbols even where the study used another organism, and not in the table's order.

Genes (5): ENO2 GFAP NEFL S100B UCHL1
Column: Suppl_TableS2.docx-0-Unnamed_0
Caption: were available, acquired at median 3, 6, and 9 days after trauma (Fig. 1; **Supplementary Table S2**)  Supplemental data

Paper: PMC6761606
